Paper: PMC11040068
Gene lists read by software from the paper's tables and supplementary files (Rummagene). Names were converted to human gene symbols, whatever the organism studied; row order is not kept.

Column: mmc1.docx-0-Main_findings
Genes (17): BCL2, CFLAR, CLPB, FBXO11, KAT6A, KAT7, MTCH2, NMNAT1, OPTN, PDXK, RIOK2, SGF29, SPN, SPRY3, XPO1, YTHDC1, ZFP36L2
